Paper: PMC3750217
Gene lists read by software from the paper's tables and supplementary files (Rummagene). Names were converted to human gene symbols, whatever the organism studied; row order is not kept.

Column: main.nxml--Target_gene
Caption: as predicted by various algorithms, for instance Targetscan 6.2, www.targetscan.org, [26] and shown in **Table 1**  Top 25 predicted miR-21 target genes as for Targetscan 6.2ZNF367GPR64YOD1PHF14PLEKHA1PIKFYVEPBRM1GATAD2BSCML2VCLBMPR2C17orf39TIAM1FGF18FRS2KRIT1SKIST3GAL6PELI1PGRMC2RP2MTMR12AIM1LFAM13AGRAMD3
Genes (25): GRAMD2B TIAM1 FRS2 MTMR12 PHF14 PLEKHA1 SCML2 ST3GAL6 PELI1 KRIT1 YOD1 ZNF367 BMPR2 PIKFYVE SKI PGRMC2 VCL ADGRG2 FGF18 PBRM1 CRYBG2 RP2 FAM13A GID4 GATAD2B
